Gene lists read by software from the paper's tables and supplementary files (Rummagene). Names were converted to human gene symbols, whatever the organism studied; row order is not kept.

Genes (24): OR1E1, OR1I1, OR2AP1, OR2B2, OR2B3, OR2H1, OR2J3, OR2K2, OR2T2, OR2Z1, OR4A15, OR4C5, OR4Q3, OR51A7, OR51T1, OR51V1, OR52K2, OR5AP2, OR5D14, OR5F1, OR5K4, OR5V1, OR6C4, OR7A10
Column: 41467_2026_77358_MOESM1_ESM.pdf-26-OR1A2

Genes (20): ACE2, ADGRG1, AKT1S1, COMT, CXCL8, DNAJA4, DNAJC9, DPY30, ECHDC3, EEF1D, EFHD1, FKBP4, GLO1, GRPEL1, HSD17B14, LONP1, METAP1D, PAG1, SLIT2, ZNRD2
Column: 41467_2026_77358_MOESM1_ESM.pdf-44-Abbreviation

Genes (29): ACVR1, ARID1A, ASXL1, ATM, AXIN2, BAP1, CDKN2A, CHEK1, CREBBP, CYLD, DICER1, DNMT3A, EZH2, FANCA, FANCD2, FAT1, FBXW7, GNA11, GNAQ, GNAS, IDH1, NBN, PIK3R1, RB1, SDHA, SF3B1, SMAD4, SPEN, TP53
Column: 41467_2026_77358_MOESM1_ESM.pdf-45-Gene

Genes (10): ATM, BAP1, CHEK1, CYLD, FANCD2, FAT1, GNA11, GNAQ, NMB, SF3B1
Column: 41467_2026_77358_MOESM1_ESM.pdf-46-Solid_Tumour_DNA

Genes (16): ACVR1, ASXL1, AXIN2, BAP1, CDKN2A, CREBBP, DICER1, DNMT3A, FBXW7, GNA11, GNAQ, GNAS, PIK3R1, SDHA, SMAD4, TP53
Column: 41467_2026_77358_MOESM1_ESM.pdf-46-Circulating_ctDNA

Genes (12): BAP1, BRAF, GNA11, GNAQ, KIT, KRAS, NRAS, PIK3CA, PLCB4, PTEN, SF3B1, TP53
Column: 41467_2026_77358_MOESM1_ESM.pdf-47-Genes

Genes (14): ARID1A, ATM, BAP1, CHEK1, CYLD, FANCA, FANCD2, FAT1, FBXW7, GNA11, GNAQ, IDH1, NBN, SF3B1
Column: 41467_2026_77358_MOESM3_ESM.xlsx-Fig2-gene

Genes (65): ACE2, ADAM23, ADGRG1, AHNAK2, APOC1, ATP6AP2, BAG3, C1QTNF9, CA14, CCL22, CD160, CD22, CD5, CD5L, CD63, CD72, CD79B, CD84, CEMIP2, COL5A1, CRTAM, CXCL13, CXCL17, DPP10, EFHD1, FBLN2, FCRL2, GALNT5, GDF15, GDNF, GPC1, HGF, ICAM4, IFNGR2, IGSF3, IL15, IL17D, IL32, ITGBL1, LAMB1, LGALS3BP, LRP1, LTBP3, MELTF, MERTK, NFASC, OSTN, PDCD1, PKD1, PRTG, PTPRZ1, RAB6A, RECK, S100A13, SERPINA9, SH2D1A, SLIT2, ST3GAL1, TCTN3, TLR3, TNFSF11, TREML1, TYRP1, VEGFB, ZNRD2
Column: 41467_2026_77358_MOESM3_ESM.xlsx-Fig4-Unnamed_1

Genes (6): CCL22, CD160, CD5, CD5L, CXCL13, FCRL2
Column: 41467_2026_77358_MOESM3_ESM.xlsx-Fig4-Assay

Genes (5): CCL22, IFNGR2, IL15, IL17D, PDCD1
Column: 41467_2026_77358_MOESM3_ESM.xlsx-Fig4-Assay_1

Genes (207): ABL1, ACE2, ACY1, ACYP1, ADAM12, ADAM15, ADAM23, ADGRD1, ADGRG1, AHNAK2, AKT1S1, APEX1, ARG1, ASPSCR1, BAG6, BECN1, BNIP3L, BPIFA2, C19orf12, CA14, CA5A, CAT, CCDC50, CCL22, CD160, CD22, CD5, CD63, CDC26, CETN3, CIT, COL5A1, COMMD1, COMT, CPPED1, CRIP2, CRYGD, CXCL17, CXCL8, CYB5R2, DBH, DDHD2, DDT, DECR1, DFFA, DNAJA4, DNAJB2, DNAJC9, DNPEP, DNPH1, DPP10, DPY30, DTX3, DXO, ECHDC3, EEF1D, EFHD1, EGLN1, ELOA, ENAH, ENTR1, EPPK1, EPS8L2, FABP3, FCRL2, FGF21, FIS1, FKBP4, GCHFR, GFER, GIGYF2, GLO1, GLOD4, GMPR2, GPC1, GPI, GPR37, GPRC5C, GRHPR, GRPEL1, HDGF, HDGFL2, HEG1, HEPACAM2, HGF, HIP1R, HS1BP3, HSD17B14, HSPA1A, HSPA2, IFNGR2, IGSF3, IGSF9, IL12B, IL17D, IMMT, KHK, KYNU, LAMB1, LGALS3BP, LMOD1, LONP1, LRP1, LRRC37A2, LRRFIP1, LXN, MAMDC4, MAN2B2, MAPK9, MARS1, MERTK, METAP1D, MIF, MME, MOCS2, MRI1, MUC13, NAAA, NACC1, NAGK, NAGPA, NCS1, NEFL, NFASC, NIT2, NPL, NPM1, NT5C, NT5C1A, NUDC, NUDT5, OMG, OSTN, OTUD7B, OXCT1, PAG1, PAGR1, PALM2AKAP2, PAXX, PCBD1, PDCD1, PDZK1, PEBP1, PEPD, PKD1, PKD2, PPP3R1, PRDX1, PRKAR2A, PRTG, PSIP1, PSME1, PTP4A3, PTPRB, PTPRZ1, PTRHD1, RAB6A, RBFOX3, RBKS, RBP7, RIDA, RRM2B, S100A13, SART1, SCRIB, SEPTIN8, SETMAR, SFRP1, SGSH, SLIT2, SLMAP, SMNDC1, SNAPIN, SNCG, SOD1, SORD, SPART, SRP14, ST3GAL1, STAMBP, STK11, SUOX, SWAP70, TALDO1, TAX1BP1, TBC1D17, TBCA, TCOF1, TCTN3, THTPA, TLR3, TNFSF11, TOR1AIP1, TP53I3, TPK1, TPSAB1, TRAF2, TRIAP1, TXNRD1, UXS1, VAT1, VCPKMT, VIM, VSIG10, WASHC3, ZBTB17, ZNRD2
Column: 41467_2026_77358_MOESM3_ESM.xlsx-Fig4-Assay_2

Genes (254): A2M, A3GALT2, ACTC1, ACTRT2, ADAD2, ADAM29, ADGRA1, ADGRD2, ADRB1, ANKRD34C, ANKRD63, ANKUB1, ANTXRL, ASCL1, ASTL, AVPR1B, B3GNT6, BEND4, BNIP5, C16orf82, CACNA1I, CACNG7, CCDC54, CCR3, CDH20, CDRT15L2, CELF4, CENPVL2, CES5A, CHIA, CHRNA2, CILP2, CIMIP4, CLDN25, CLDN6, CRB1, CTAG1A, CTAGE1, DCAF8L2, DCC, DEFB107B, DHH, DLGAP2, DLX2, DMBT1, DNAH8, DNAH9, DPEP3, DPYSL5, DRC7, EIF4E1B, EN1, EPHA7, EVX1, FAM170A, FAM181A, FAM209B, FAM90A24, FGF20, FGF6, FNDC7, FOXG1, FOXH1, GALR2, GH2, GJD4, GPR15, GPR25, GPR26, GPR31, GPR78, GPRC6A, GRM3, GSTM5, GUCA1C, H4C7, HAS1, HMX1, HNRNPCL2, HOXD11, HS3ST5, HTR3A, IFNA1, IFNA10, IL25, INSL4, INSM2, IRGM, KBTBD13, KCNC2, KCNG4, KIF2B, KIF4B, KLHL40, KRT37, KRT81, KRTAP10-11, KRTAP13-3, KRTAP24-1, KRTAP5-8, KRTAP9-9, LCE2B, LCE3E, LGALS16, LIPM, LRFN2, LRIT1, LRRIQ1, LRTM3, MAFA, MAGEB10, MBD3L3, MC3R, MOS, MTNR1B, MUC22, MUCL3, NACA2, NAP1L2, NOS1, NPY5R, NRXN1, NXPH1, ONECUT3, OR10AG1, OR10K1, OR10Q1, OR13C5, OR1A1, OR1A2, OR1E1, OR1I1, OR2AP1, OR2B2, OR2B3, OR2H1, OR2J3, OR2K2, OR2M5, OR2T2, OR2Z1, OR4A15, OR4C16, OR4C5, OR4M1, OR4Q3, OR51A7, OR51T1, OR51V1, OR52K2, OR5AP2, OR5D14, OR5F1, OR5K4, OR5V1, OR6C4, OR7A10, OR8H3, OR8I2, OR8J1, OR9G4, OR9Q1, OTUD6A, OXTR, PBX4, PCDH15, PCDHA1, PCDHA5, PCDHB1, PDILT, PGLYRP3, PNPLA1, POM121L2, POTEG, PPIAL4A, PRAMEF11, PRAMEF4, PRAMEF6, PRR18, PRR23A, PRSS22, PRSS50, PRSS55, PSG2, PTGDR2, PTPRN, QRFPR, RAD51AP2, RALYL, RASSF10, RBMXL2, RBMXL3, RBP3, REG3G, RGSL1, RNF212, RNF222, RNF223, RP1, RP1L1, S100A7A, SALL3, SERPINA2, SERPINB10, SERPINB5, SERTM1, SH2D7, SKOR2, SLC12A3, SLC13A2, SLC22A2, SLC22A8, SLC32A1, SLC34A1, SLC6A2, SOST, SOX3, SP8, SPAG11B, SPAM1, SPATA3, SPATA31C1, SPATA31E1, SPEF1, SPHKAP, SSTR3, STMN4, STYK1, SULT6B1, SUSD4, SYCN, TAAR6, TAFA1, TBC1D3H, TCP11, TFAP2D, TMEM174, TNR, TRIM31, TRIM42, TRIM48, TRIM72, TSGA10IP, TSSK1B, TTBK1, UNC79, USP17L11, USP17L22, VWA5B1, WDR49, WDR87, ZC3H11B, ZSCAN10, ZSCAN5C
Column: 41467_2026_77358_MOESM3_ESM.xlsx-Fig5-Unnamed_15

Genes (19): ACVR1, ASXL1, AXIN2, BAP1, CDKN2A, CREBBP, DICER1, DNMT3A, EZH2, FBXW7, GNA11, GNAQ, GNAS, PIK3R1, RB1, SDHA, SMAD4, SPEN, TP53
Column: 41467_2026_77358_MOESM3_ESM.xlsx-FigS9-gene

Genes (6): AKT1S1, FKBP4, INPP5D, MYCBP2, PFKFB2, PIK3AP1
Column: 41467_2026_77358_MOESM3_ESM.xlsx-FigS13-Assay

Genes (38): OR10AG1, OR10K1, OR10Q1, OR13C5, OR1A1, OR1A2, OR1E1, OR1I1, OR2AP1, OR2B2, OR2B3, OR2H1, OR2J3, OR2K2, OR2M5, OR2T2, OR2Z1, OR4A15, OR4C16, OR4C5, OR4M1, OR4Q3, OR51A7, OR51T1, OR51V1, OR52K2, OR5AP2, OR5D14, OR5F1, OR5K4, OR5V1, OR6C4, OR7A10, OR8H3, OR8I2, OR8J1, OR9G4, OR9Q1
Column: 41467_2026_77358_MOESM3_ESM.xlsx-FigS13-Unnamed_15

Paper: PMC13652825
